Paper: PMC8999129
Source: Rummagene, which extracts columns of genes from supplementary tables. Genes are given as human symbols even where the study used another organism, and not in the table's order.

Column: ijms-23-03826.nxml--Functional_Step
Caption: Autophagy regulation and autophagosome formation involve several genes and enzymes (**Table 1**)  Main genes involved in autophagosome regulation machineryInduction of autophagyULK1ATG13RB1CC1Autophagosome formationATG 9WIPI1/2PI3KC3PI3KR4BECN1ATG14ATG12ATG5ATG7Autophagosome maturationATG10CAMKK2MAP1LC3BATG8Autophagosome/lysosome fusion and degradationATG4TFEBRAB7
Genes (12): RB1CC1 ATG12 ULK1 MAP1LC3B ATG13 CAMKK2 TFEB ATG10 ATG14 ATG7 BECN1 ATG5
